Gene lists read by software from the paper's tables and supplementary files (Rummagene). Names were converted to human gene symbols, whatever the organism studied; row order is not kept.

Genes (6): AKT1 CDK4 CDK6 EGFR MYC SMAD4
Column: Supplementary_Data2.xlsx-Sheet1-Unnamed_2
Caption: Copy number amplification of AKT1, CDK6 and MYC was also detected in H1975-OR cells (**Table SI**)

Genes (14): APC BRAF CDK4 CDKN2A DPYD EGFR KMT2A LRP1B PBRM1 PIK3CA PIK3R1 TET2 TP53 VEGFA
Column: Supplementary_Data3.xlsx-Sheet1-Unnamed_1
Caption: of EGFR and CDK4 mutations were lower in HCC827-OR cells than in HCC827 cells (**Table SII**)

Genes (9): DCBLD2 MUC16 MYH9 PLOD2 PPP4R1 SATB2 SNX13 SPAG16 TNFRSF21
Column: ijmm-52-05-05305.nxml--Gene_symbol
Caption: The top 10 dysregulated circRNAs are summarized in Tables II and **III**  Top 10 upregulated and downregulated circular RNAs in H1975-OR cells compared with in H1975 cellsSNX13PLOD2TNFRSF21DCBLD2MPP6SATB2MUC16PPP4R1SPAG16MYH9

Paper: PMC10619537
